Source: Rummagene, which extracts columns of genes from supplementary tables. Genes are given as human symbols even where the study used another organism, and not in the table's order.

Genes (52): NSA2 EPHA2 ADAMTSL1 GOLGB1 CGNL1 VAV2 PAPOLA RAB1A POLH PCYT2 MYD88 LRRFIP1 PI4KA DDX11 HIF3A HCRT HTR1A FLT4 ITGA7 ZC3H4 DDX3X NME6 ZC3H6 LSM14A RBBP6 ARHGAP26 RALGAPA1 ETNK2 CDYL2 EDC3 MCF2L DUS1L NGDN MUC5B ERCC6L EDNRB NOS3 CD36 CUL3 HNRNPU TNFAIP1 NCAPH ADAMTS5 CAPN6 GCNT1 MYBL2 DFFB ARHGEF2 ERCC2 OBSCN FLII POLA2
Column: fvets-11-1463160.nxml-Table_1-Gene_name

Paper: PMC11588686
